Gene lists read by software from the paper's tables and supplementary files (Rummagene). Names were converted to human gene symbols, whatever the organism studied; row order is not kept.

Genes (75): RPSA, RPL26L1, RPL38, RPL7L1, RPS7, RPS18, RPS19, RPS5, RPS12, RPS24, RPL35, RPS25, RPS28, RPS6, RPL37A, RPL32, RPS9, RPS10, RPS11, RPL29, RPL18, RPL24, RPS2, RPL27A, RPL36A, RPL7, RPL7A, RPS27L, RPS23, RPL27, RPL5, RPS14, RPL14, RPL22, RPL26, RPL9, RPL19, RPL35A, RPL22L1, RPS15A, RPL30, RPL12, RPS21, RPL15, RPS3, RPL4, RPS4Y1, RPL3, RPS16, RPL6, RPL23A, RPL8, RPL21, RPL11, RPS17, RPL36AL, RPS27, RPL23, RPL10, RPL37, RPL28, RPS8, RPL13, RPL18A, RPL13A, RPL36, RPL34, RPL10A, RPL31, RPS20, RPL17, RPS4X, RPS13, RPS15, RPS3A
Column: 41467_2021_26879_MOESM9_ESM.xlsx-Fig_3c-Gene_names

Genes (6): GATA4, NANOG, POU5F1, SBDS, SOX17, SOX7
Column: 41467_2021_26879_MOESM9_ESM.xlsx-Fig_7b-Gene

Genes (7): H1-4, H1-3, H2AC21, H1-2, H1-1, H4C1, H1-5
Column: 41467_2021_26879_MOESM9_ESM.xlsx-Fig_S5f-Gene_names; 41467_2021_26879_MOESM9_ESM.xlsx-Fig_S5g-Gene_names

Genes (14): SMARCC2, ARID1B, SMARCA1, SMARCB1, SMARCA5, SMARCD1, ARID1A, SMARCAD1, SMARCA4, SMARCAL1, ACTL6A, SMARCD2, SMARCE1, SMARCC1
Column: 41467_2021_26879_MOESM9_ESM.xlsx-Fig_S5h-Gene_names; 41467_2021_26879_MOESM9_ESM.xlsx-Fig_S5i-Gene_names

Genes (9): MTA3, CHD4, MBD3, HDAC1, RBBP7, MTA1, HDAC2, RBBP4, CHD3
Column: 41467_2021_26879_MOESM9_ESM.xlsx-Fig_S5j-Gene_names; 41467_2021_26879_MOESM9_ESM.xlsx-Fig_S5k-Gene_names

Genes (2313): TUBA1B, PYCARD, TBCB, PSMD11, LUC7L3, FN3K, CAPN7, PDE5A, PANK4, TCP1, ISCA2, U2AF1, CSTF2, CDC73, LAMTOR1, YKT6, TWF2, RBM8A, PSMD3, HEXB, MSN, ACADM, DNAJA2, UBR7, TRNT1, RBM12, SERPING1, GMPS, ATIC, CFAP298, BROX, SCRN2, PBDC1, ACAT2, RAB14, HMGCL, COPS6, TP53BP2, WRAP53, PPP5C, RAB2B, EIF2S1, EIF1B, PPME1, DCLK1, CYB5R2, POLDIP2, AP3B1, SQSTM1, VPS26C, CRABP2, FASN, RMDN1, TUBB2A, COTL1, NAPG, SNX27, EXOC1, PSMC6, NUP133, SNX9, COPZ1, PES1, SRP68, FN1, THUMPD1, CHMP1A, ZNF622, RIPK1, NUMA1, ACAA2, LIMS1, TUBA1A, PPIH, ANKRD28, UBAP1, CTSZ, CCT7, PTK7, NRBP1, NUP50, GLA, CDC42, NOLC1, PLS3, PMVK, PKM, PSMG2, GLUL, TPI1, VTA1, LCMT1, NUP153, NT5C2, COPA, UBE2B, G3BP2, GGPS1, IDH3A, CREBBP, UCHL5, CANX, NELFE, MAP2K1, TAB1, MTDH, GDI2, PTPN1, ACAD8, IGF1R, MAPK3, CHMP2B, PRKACB, MTMR12, GRWD1, NCK1, GBE1, EIF3J, EPS15, PAK4, GOT2, HSPD1, ERI3, KIFBP, PABPC4, GAA, MDH1, RAB5A, HNRNPH3, TBC1D13, WAPL, LSM12, LAMB1, TPP2, MYL9, LYPLA1, POLR2B, IPO9, DDX5, EXOC5, EIF3H, DCTN5, LEMD3, STX6, NUDT21, CLIP1, MAPKAPK3, SMAD4, WASL, CACYBP, GEMIN5, PRPS1, AIFM1, ARFIP2, DCUN1D1, PPA2, USP5, PLOD2, PALLD, CD151, NLE1, BCAT1, ANXA7, PUF60, AP2A1, SRPRA, ARPC3, HDDC2, SRA1, ADPRS, CNP, ACTR2, CUL1, STAT6, RIPK2, XPO7, HUWE1, HNRNPC, SKIC2, MEF2D, CCT6A, THNSL1, MIER1, CTNND1, OGFOD1, TARS2, TUBB3, CHID1, TP53RK, NUBP1, AP2B1, ACADSB, ABRAXAS2, TMED8, NDUFA5, PELP1, PRPF4, PPL, FKBP8, DUT, CSNK1A1, WNK3, POGLUT1, ADH5, CEP131, EXOSC2, SNRNP200, PDHA1, MVK, PAK2, NQO2, CORO1B, TLN2, SH3BP1, PICALM, HDLBP, DHFR, VPS26B, RPS14, RAD21, CSTF1, YWHAZ, SH3BGRL3, SDE2, CDC37L1, GALK2, SPAG9, PTRHD1, RRM1, CALR, RPL5, POLE3, RBM10, CAB39, PPP2R5D, EPN1, SFN, NDUFS1, VPS33A, TIAL1, MTHFD2, YARS2, PRMT3, RPS21, C1QBP, CROCC, AAR2, MYDGF, SNX3, NASP, MCCC2, CAPN2, MSTO1, RBBP7, TNFAIP8, VAT1, TSG101, HDAC7, CYRIB, DAZAP1, SMS, RAB1B, PTBP1, ANXA5, GPI, TSR2, PGP, CLIP2, EHD4, EIF1AD, CSNK2A2, STRIP1, ACTN1, PGD, RNF25, PA2G4, RPSA, HS1BP3, ARHGAP12, DDX6, UBE2Q1, FAM76B, ALDOA, HACL1, RPA1, RUFY1, ATXN3, ECHDC1, PRPSAP1, TXNL4A, AKR1B1, VIPAS39, ACAA1, PPP3CA, ARIH1, GOLPH3, SMAP1, DYNC1H1, SAR1A, HMGB2, MCM6, LGALS3, DCPS, CHMP3, SEC24A, SH3GLB1, MLLT1, NTAN1, NAMPT, GFM1, MAGED2, HAT1, NDUFV2, ARFGEF2, DHX36, PLCB3, QDPR, SMARCA5, EEF2K, ANLN, TTLL12, CARNMT1, RNASET2, RNF114, HSPA5, TLN1, HSPA2, PPP1CB, PLEKHO2, HNRNPH2, MAD2L1, CYB5R4, AP1G1, TOM1, ARIH2, NHEJ1, ATP6V1D, UBQLN1, CPSF7, CPSF6, MIA3, HINT2, LACTB2, HADHB, COA7, RBMS1, IRGQ, MOB1A, PPP2CB, ECI2, WDR48, POGLUT2, PSMC1, PSMD1, ACSL4, PSMG1, NPM3, COPS3, ENOSF1, PCBP3, NAE1, GLYR1, UFM1, IARS2, LARP1, CCDC25, MB21D2, ETF1, STK24, SERPINB9, RAB9A, PBK, PRKDC, PPP1R8, BZW2, IBA57, SRP54, HYOU1, HNRNPK, MAPK1, CASTOR2, PAIP1, ARFGEF1, PPT1, POLR2E, EXOSC3, ARHGAP17, EXOSC8, DDX23, HNRNPL, WASHC3, CASK, DCTN3, EEF1B2, ARID1A, BCAR1, ELAC2, HMGCS1, THUMPD3, ADD1, IPO8, SF3B2, REPS1, ARPC5L, COMMD6, NUDCD1, HEXA, CNN3, POFUT4, PDLIM5, GDI1, NEMF, CMAS, SMARCC2, RPS18, UBA2, OSBPL2, HEATR5A, SHMT2, PDCL3, CFL1, RABGGTA, SUPT5H, ADD2, BNIP2, LEO1, UBE2V2, STUB1, LYPLAL1, RPS10, RSU1, PDCD6IP, RAPH1, WDFY1, CUL5, TIMM13, MACF1, RAB13, ZC3HAV1, FTSJ1, HK1, ATXN10, TBC1D24, RTRAF, KLC1, PPA1, SNRPA1, RSL1D1, CMBL, ATP6V1G1, RPP14, WASHC5, THYN1, TMA16, DYNC1I2, ENOPH1, OSBPL11, SNRPB2, ABI1, WDR26, MAP7D1, MANBA, CEP290, ARFGAP3, DAXX, TRIP6, PELO, AIP, DCPH1, DHX15, PREP, HTT, COMMD4, PDLIM7, SLTM, RAB3GAP2, PTS, TBCEL, BAG2, ARMC9, IRF2BPL, SYAP1, FDX1, ALDH7A1, TATDN1, CCDC6, PGM2L1, POLR2A, IRF2BP2, NECAP2, LARP4B, AKR1C3, CIAPIN1, FDXR, SCP2, HIKESHI, PDPR, LAGE3, CDC5L, BCAS2, PLEC, DRAP1, SMYD5, MEAK7, RBPMS, NCBP3, AHCYL1, NSFL1C, UBFD1, GRSF1, TNRC6B, PCCB, EPHX2, RLIG1, HSPA13, TMLHE, OTUD4, ACOT9, SPRYD4, ABCE1, DNM1, ARL1, NAA25, EFTUD2, SCRIB, NIBAN2, XRN2, TIGAR, CBR1, DDX42, POLDIP3, PPP4R3A, DDX3X, FSCN1, ROCK1, SOS1, FAHD2A, ACACA, PLCD1, OTUD6B, CDK6, NARS1, AK3, METTL21A, LBR, PRDX2, FLNB, USP14, TOMM34, PCBP1, SPART, PLD3, HNRNPM, PDCD10, CDC27, DUSP23, FIS1, LUC7L2, CLIC4, HDAC1, AKR7A2, GGA3, KLC4, HDAC2, PITPNB, TST, MMUT, RAB3D, CIRBP, VAC14, NDRG3, PPP6R1, EIF2B5, DCTN4, PRKAR1A, SURF2, URI1, CARS2, BCKDHB, METTL1, EIF4E, MYH10, ABHD11, RAB3GAP1, MINPP1, AMPD2, KPNA4, GET3, TBCE, TES, NR2C2AP, ISCA1, NADK2, HARS1, NCKAP1, DPH5, U2AF2, NAA10, WDR1, CLPP, PFDN5, FHIP2A, NUP93, PGAM1, EIF6, ZCCHC8, EML1, COL6A1, NTMT1, CACNG6, GOLGA3, ELOC, MAPK14, STRN, MCM3, RAB8B, PPP3R1, NUFIP2, PARP1, MAT2A, XPNPEP1, CCT2, VPS18, SRC, STK3, PSMF1, PRKAA1, MTHFR, NMT2, NUP62, FOCAD, WDR12, CPNE3, MKI67, IPO5, DPP3, PRDX3, GRIPAP1, RPS3, WDR82, DNPH1, SF3B4, TJP2, GLRX3, CBX1, ACLY, MED22, SUCLG2, EXOC8, KHSRP, ARHGAP1, AHCY, P3H1, TAGLN2, UQCRC1, OXCT1, STRN4, PCYT2, RWDD4, THG1L, UGP2, LDB1, RAB7A, EIF3K, ARHGEF7, USP24, BABAM1, OLFML3, FNTA, SINHCAF, CKAP5, IPO4, LMNA, NIPSNAP1, COPS2, RAB18, TALDO1, UROD, MAPRE1, XTBD1, OPLAH, DDX39B, DDAH2, METTL3, EIF4G1, SART1, ITSN1, STRAP, PPP1R10, CCT5, ENAH, CAPRIN1, RANBP1, DYNLT1, SUMO1, ILF2, HBS1L, AP1S2, PFKL, LGMN, COPB1, DR1, ARFGAP1, KPNA3, IST1, SF3A2, RPS7, YWHAH, PTGES2, PPIB, NUDC, EXOC7, SIRT5, CRKL, CAPZB, NAPRT, NUDT12, ME2, CCNK, UBXN4, UBA1, SNX6, CRYZL1, ELP2, VPS25, ENO1, IGF2BP1, NHLRC2, RHOG, PFKFB2, AVEN, BORCS5, SF3B1, SNW1, AGFG1, UBA5, PDIA3, QTRT2, SORBS3, NFU1, MESD, FLII, TRAPPC11, S100A13, COPS7B, ZFYVE21, SUPT16H, DNAJC7, GSTO1, ASMTL, ATG3, PDCL, IMPACT, SETD3, PPM1A, ETFA, PHLPP1, USP15, SENP8, AP3S1, IDE, CDK2, MIEN1, MCM4, SPARC, PKN2, DNAJA1, GOPC, HSPA4, C11orf68, COMMD9, EZR, ASPSCR1, LRSAM1, PLIN3, TIMCC, TUBA1C, ACTB, OGT, PGGT1B, TOMM70, MATR3, ACSS3, NFYB, COPB2, LIMD1, TERF2IP, ENO2, FKBP2, NUP85, POLR2D, FEN1, HDGF, SCYL1, SDF2, DYNLL1, S100A16, NDUFV1, CYFIP2, SAE1, ANXA11, EIF2AK4, UBE4A, HSPBP1, PDZD11, ACTR10, XPO5, SUB1, MPI, LRRC57, MNAT1, PPP3CB, PCNA, SPTBN1, PEF1, POLR2C, PCYT1A, POLR2L, KARS1, ATP6V1C1, USP10, PRPF19, AHSA1, ARL3, CTNNB1, POLR2K, STAMBP, MCM7, BLVRA, HMGB3, APMAP, UBE2D3, NUB1, GATD1, FIBP, RABGGTB, MCTS1, CDC42BPB, WTAP, AMD1, GALE, CYFIP1, ARHGEF1, MTRES1, ATG16L1, MAN2C1, SYNCRIP, GCLM, HNRNPA2B1, TUFM, ATP1A1, ATXN2, BLOC1S1, POP1, MAGOHB, DENR, RHEB, EIF2A, NMD3, ECH1, GLS, CMPK1, ARPC1B, RBBP4, RPL12, CSTB, GLO1, DDX19B, RBMX, OAT, RABGAP1, ZFYVE19, ALYREF, NFYC, HSPA14, PSMD8, TCOF1, SUGT1, BAG1, RPS6KA1, UBE2E1, NOB1, TRAPPC3, CCAR1, SORD, ERAP1, COMMD1, TBC1D15, MMAB, METTL14, PSMD13, EIF5B, XRCC6, BPHL, RPS15A, HEMK2, NAP1L4, LTA4H, UBLCP1, HSPA9, PRMT5, YWHAG, TACC2, DHX16, RPL11, PDCD6, GCC2, GBF1, CPOX, RAN, DAPK3, FDPS, MOCS2, GSPT1, CARS1, CLASP1, DNAL1, TRIM5, NBN, PRDX6, SF3A3, RAE1, ELOA, PPP6C, ATE1, CWF19L1, GPN1, DBR1, NAGK, CLNS1A, EIF1, GFPT1, RIMOC1, MPST, SMU1, MYH14, BRD3, TECPR2, CYB5R3, NCDN, CHURC1-FNTB, NEDD1, DNAAF10, RTCA, STK10, STAT5B, TRIM28, ERP44, AIMP1, C8orf82, API5, BAG5, CBL, EXOSC5, YARS1, PPP2R1A, ZC3H15, TCEA1, EIF4E2, HPF1, AAMP, RABGEF1, CALCOCO2, VAPB, FABP3, RTCB, POR, PPP2R5E, MEMO1, XPO1, RPS4X, EIF3D, BUD31, MAVS, ATXN2L, IARS1, POLR2G, RFK, MRPL46, PIN1, HINT1, MSRB2, IDH1, FAF1, PDXK, PSMD2, MDH2, CTSB, STRN3, HNRNPA3, INTS13, ATP6V1F, CARHSP1, ARPC1A, ABAT, ISG15, PGK2, TDP1, AKT1, AS3MT, MYG1, HTATSF1, RAB12, NUP155, ACO1, SUOX, SEC24B, ALDH1B1, RTF2, FXN, GSS, DARS1, RNH1, SRP14, MOGS, EOGT, PSMD14, EIF2B2, PRRC2A, CRYZ, MAP1B, PRKAR2B, PPFIA1, ASL, ACP1, MTMR1, ANXA6, CRTAP, VPS29, RRAS2, ACOT13, RWDD1, TIA1, NPLOC4, SKIC8, ANKMY2, PNPO, CCAR2, LRRC59, ACOX1, EIF1AX, EIF5, RBM42, COPE, TAX1BP3, TRAP1, TUBB6, CDC34, SRP19, XPOT, ACADVL, DARS2, RTN3, WDR77, GNB1, USP8, PAIP2, USP7, ADD3, MAP7, PITPNA, CPT2, CHD4, NCBP2, CZIB, GSTZ1, MCFD2, RAB3A, KANK2, RUVBL2, HEBP2, COPS5, RCC2, ZW10, USP9X, SBDS, SUCLA2, GNB2, SWAP70, NOL7, SNUPN, OPTN, ARF5, FUBP3, MTREX, AP2A2, VAPA, TRAPPC4, WASF2, YLPM1, CAPZA2, AKR1A1, RTN1, ALDH4A1, KIAA1191, FHL2, SLIRP, USP19, CNOT3, PKN1, TRAPPC13, DNMT1, ARHGEF10, DHPS, HIBADH, CSE1L, HSDL2, CPNE1, RRP9, PDHX, DYNC1LI2, IWS1, ELOB, WASHC4, FNBP1L, PML, SEC23IP, GNE, DCTN6, TNPO2, PITRM1, TRAPPC5, TXNDC5, SDHA, NT5DC2, UBL5, LETM1, LANCL2, UBE2R2, OPA1, NIBAN1, AP3M1, CSK, INTS9, CRK, RPL38, DDAH1, WDR4, NUP37, MAP2K2, BLM, ARHGEF2, LPP, CNOT1, RAB4A, NUP88, HLCS, CLIC1, UBE2G1, PAFAH1B3, AK1, RPS19, TPP1, IMPDH2, NAA35, PCK2, HSD17B10, MRPL53, MSRA, CUL4A, CHMP1B, VWA5A, BZW1, CELF1, TUBB4B, DDX1, CNOT4, SERPINH1, IDH2, UBE2K, ADI1, PGM3, PREPL, NUDT2, RBM27, ARAP1, FTO, CARM1, ETFB, RABL6, TMOD3, FARSB, SNU13, DNAJB1, PRPF3, UNC119B, HGS, TPR, MAP3K4, BLOC1S2, DVL2, AKT2, TRIP10, CBR3, SEC24D, MINDY3, PDHB, CFL2, MTMR9, BABAM2, DNAJB11, MYO6, RPS5, GUK1, FERMT2, PIP4K2C, EMG1, RAB35, UBE3A, TXNDC12, CAD, UTRN, TARS1, PTPN23, UGGT1, LMO4, SKIC3, UMPS, GFUS, FLNC, TXNDC17, PPP2R5C, ESD, RNASEH2A, TRAPPC2L, EIPR1, TUBA4A, DDX21, MRPL1, BAG4, IFT27, PTPN11, CSDE1, GALK1, DECR1, PITPNC1, CNOT2, SLC4A1AP, ARRB2, G6PD, HECTD1, USP47, SHMT1, DTYMK, GLOD4, APOE, CRABP1, RAB4B, WDR44, EIF4A2, ERO1A, NSUN2, ARHGAP5, COPS8, SF1, VPS26A, SCPEP1, GSK3B, MYO18A, RAD50, TRAF2, CTNNA1, COMT, DLG1, HSPH1, ACAP2, PPP2R5A, SF3B6, RALB, RPL22, PPIA, TTC39C, MON2, PDIA6, UBE2L3, PIR, YWHAQ, APEX1, NAGA, ARF4, MRI1, DRG1, PEBP1, ARFIP1, PPP1CA, FAM50A, PPP1R7, ACTBL2, RBBP9, STXBP3, NAP1L1, PCMT1, RFLNB, LXN, RABEP1, NAA50, RAB10, VPS4A, LMNB2, RPA2, PNP, ACTR1A, OGFR, ANKFY1, PGM1, TPMT, GAPDH, SMC3, PHAX, CEMIP, DNAJC17, DRG2, LSM14A, EXOC2, ACTR1B, RPRD1B, FBXO22, APP, PFKP, XPO4, UAP1, VAV2, KPNB1, PHPT1, OSTF1, EIF3L, VPS28, TRAF6, PGLS, CAPZA1, TSLIG1, PNPT1, RALY, RALGPS2, PMM2, RELA, ATG12, UPP1, EXOSC6, GIT2, RPP25, EIF3A, TMEM263, BLTP3B, PSMD7, ALDH2, NOSIP, RAP1GDS1, ESYT1, PPIL4, NPM1, EIF2S2, ARRB1, TLE4, EML4, FKBP10, LRRC47, MAP2K4, VARS1, BKGD, COQ9, CDO1, QRICH1, DCAF8, BCCIP, RDX, G3BP1, ACTL6A, SNX12, COL6A2, CTBP2, PAAF1, ARFGAP2, SUCLG1, NSF, MCM5, TBCD, OBSCN, MTPN, TTC39B, PSPH, ATG5, TBCC, QKI, DIS3, GORASP2, ANKRD17, MALT1, EIF2B3, STARD7, ZFYVE16, PPIE, ANP32E, ATP5F1A, ZMYM3, RBBP5, MTA2, NECAP1, CDC37, TSLIG3A, DDX19A, PSMD10, RACK1, MYLK, RASA3, TSLIG3B, CUL2, SPR, LUZP1, UBE4B, ZFR, TCAF1, HSP90AB1, TJAP1, PFN2, ACBD3, YTHDF2, DNM2, ZMIZ1, ELMO2, IDI1, PEPD, SDF4, GRHPR, MYH9, SRM, SGTA, KIAA0930, DIAPH1, RBM17, PPP2R2A, TRIM21, RARS1, AKT1S1, UBR4, CEP170, STAT3, ANXA3, PYCR2, POFUT1, LYRM4, GNAI2, EIF3CL, UBR2, GPX4, STX7, GID8, FNBP1, HMOX1, ATP6V1B2, SPTAN1, SCYL2, EIF3E, FAM114A1, RAD23A, SAP18, CERT1, FADD, XIRP2, HIF1AN, ATP6V1H, CAPN1, GSN, ALDH6A1, EHD2, LARS2, ASNS, CENPF, MAPK9, DHRS4, MVB12A, TXNDC9, SLK, DKC1, ATG4B, TRMT10C, TOR1AIP1, HSP90AA1, S100A4, RTF1, UBXN7, XPNPEP3, UGDH, FLNA, TRIP13, VPS4B, NUDT1, AP1B1, MICALL1, UBE2S, GET4, RAB2A, GLTP, GANAB, GLB1, SUPT6H, NRBF2, ANP32B, PAPOLA, PRPF31, FKBP14, GAMT, GSTM2, PMM1, DEK, RANBP2, AKAP13, POLR2H, PSMD4, EIF4A3, ISCU, SRI, DDRGK1, UBE2I, NAA16, LARS1, SNF8, GRB2, SH3PXD2B, THBS1, AGO2, BCAT2, NDUFS2, NUDCD3, CLN5, POMP, DERA, WDR43, THRAP3, AIDA, FKBP4, AP1M2, LRBA, PPP1CC, VPS35, GSPT2, VPS37A, PLRG1, STAG2, ALDH9A1, CAPG, AASS, PTPN12, UBE2L6, RSF1, CNN1, HNRNPA0, AARS1, ADNP, NES, CUL4B, PPM1F, EHD1, CCT8, DIS3L2, CTPS2, IGF2R, DSP, EIF2B1, SERPINB6, OSBP, GLG1, SSRP1, PMPCB, OGA, RTN4, CHMP7, TBC1D23, MED18, VASP, TBC1D4, COG7, ARHGAP35, TRIM25, PEX19, UBE3C, THOC3, MTHFD1L, DBN1, SARS2, PYGL, PRMT1, PAK1, ELP1, GMPPA, SMC2, NT5DC3, ACTG1, SIRT1, TTC4, TRMT112, PGRMC1, ZC3H14, MAP4K4, PLOD3, ERC1, PTGES3, EHBP1, OVCA2, CHM, NUDT9, APRT, HNRNPR, EIF3M, COMMD10, UCHL3, IFT25, GPT2, PLEKHA5, SH3KBP1, FKBP5, KIF5B, RAB3B, MAP2K6, MICAL1, GTF2I, EIF4G2, HNRNPUL1, PTGR2, PAPSS2, ABHD10, SCLY, CARMIL1, MCMBP, PRCP, MACROD1, GNL1, WDR70, EIF3F, UFD1, RNMT, GALM, SSB, STAM, SUMF2, NUP205, FKBP15, PSMD6, AVL9, PPIP5K2, GNPNAT1, NUP98, KRT18, QTRT1, PPCS, TOLLIP, RANBP3, EXOSC7, RAB5B, YWHAE, RPAP3, MAP1LC3A, RAB34, PIP4K2A, GABARAPL1, FBXL18, PHF23, MTHFD1, LMCD1, GIGYF2, RECQL, METAP2, MTMR6, XIAP, CCDC91, LAMC1, YTHDF3, BAIAP2, BIN1, MDP1, ILF3, MORF4L2, CALB2, NAPA, POGLUT3, CFAP20, MRRF, SSU72, TBC1D10B, PLCG1, PDIA5, PFDN1, EXOSC1, RIC8A, RNPEP, CLUH, RMC1, ATG7, ALDOC, VPS16, MVD, PTK2, PURB, DUSP3, FKBP3, CKB, RANGAP1, CAP1, METTL26, TRMT61A, DHX9, PTPA, UBA3, EXOSC9, EPRS1, ADSL, ARMC1, HSPB1, DDI2, VCL, PPFIBP1, NRDC, LSM14B, DYNC1LI1, PPIL3, STRBP, ADAR, CCNA2, SEC22B, RELCH, FARP1, PRPF8, NUDCD2, CTBP1, CCS, NT5C3B, OLA1, GPX1, RHOC, HSPA4L, ROCK2, SNAPIN, ATXN7L3B, STAT1, HCFC1, GGA1, RBM39, LIPA, LHPP, AHCYL2, CORO1C, DDX17, PCBP2, CASP7, TRMT1, PPP1R12A, CAP2, SUPV3L1, PGK1, CAPN11, DCK, FN3KRP, EIF3B, RBM14, EDC3, NOP16, HSP90B1, GLMN, RYBP, NXN, DDB1, CRMP1, WNK1, NARS2, ELP4, TUBB8, CNN2, SEC23B, OTULIN, GCLC, CCNH, EEF2, PSME1, ARHGDIA, TWF1, SCRN1, DYNLL2, ABCF1, NLN, TSFM, OSBPL9, RAPGEF2, CC2D1B, RPS9, OTUB1, SF3A1, SNRNP70, DOHH, ATP6V1A, USO1, UBXN1, ATPAF1, PFAS, LIN7C, RPS17, TCERG1, CDK5, PLPBP, UBE2O, PRXL2B, ARMH3, TRMT11, MORF4L1, CHMP2A, MSH2, AP2S1, DCTD, EIF3G, NIPSNAP2, PSMD12, PARVA, SNX5, GSTP1, PDLIM4, RCC1, NOAZFP, SNX1, NAGLU, PRKCD, SART3, SELENOW, MAPKAPK2, UBTF, SRSF4, TMPO, CSTF3, TTC9C, GTF2F1, PSIP1, PSMC5, PDP1, MID1, RAB1A, HDDC3, MAP1S, PACSIN2, LMNB1, MRPL14, NMT1, MYL6, SEC24C, WBP2, FAM120A, MRPS27, ERP29, CTSA, RPS20, PPP4R2, TIMM44, ZNF185, CAND1, GAPVD1, BAZ1B, ACYP1, VPS33B, SCAF11, TUBB, THOP1, TRAPPC6B, BUB3, ACBD6, RPL37, PRMT9, GGCT, HAGH, RRBP1, SNX2, EPS15L1, PDIA4, RPL9, UFL1, GLRX5, NEDD4L, IPO7, MRPL32, SKP1, SERPINB1, PAPSS1, NUP58, DUS2, LYPLA2, ISOC1, GNB1L, FBLIM1, PRPS2, GATC, CS, ACTN4, MAT2B, RBX1, TSN, DNAJC10, FUCA2, PTGR1, SMARCA4, HADHA, KCTD12, DHX29, PXDN, NQO1, NCBP1, DCAF7, HSD17B4, AACS, SRRT, RCOR1, CD2AP, VPS36, PPM1B, LRRC40, DPP9, RUVBL1, LAMB2, HADH, ARPC5, DDX46, IVD, CPSF3, BCKDHA, NOP10, EIF3C, NEU1, NAA20, EEF1D, SMCHD1, PHGDH, GRPEL1, AFDN, RPS27, ACOT7, COLGALT1, METAP1, S100A10, IDH3B, NT5DC1, LRP1, COPS7A, VBP1, CBLB, PRPSAP2, ARCN1, UBE2H, SRXN1, COPS4, NUDT11, ADRM1, TNPO3, CBS, RCN2, TJP1, PPP1R18, HIBCH, XRCC1, ASH2L, KTN1, STXBP1, BCL10, NAA15, SH3GL1, IQGAP1, HDHD3, HERC4, SNTB1, PHLDB1, IAH1, BPNT1, DPYSL3, ME1, GTF2E1, IGBP1, SHOC2, EXOC6B, UTP25, MAPK8, PPP1R21, MTMR2, RNPS1, DPCD, HK2, CTDP1, MYD88, UBQLN2, UBL7, TACO1, PFKM, WASF1, SND1, GART, LGALS1, CTR9, CHORDC1, CWC27, AKR1C1, PAFAH1B1, RPL30, KDM1A, BICD2, MAPRE2, BOLA2, SMAD2, EXOC3, ZC3HC1, USP11, POFUT2, PPP6R3, PLOD1, PRRC1, ANXA4, APPL1, ZFAND1, ABLIM1, PRRC2C, GNAS, EIF4A1, RNF214, TRAPPC8, PSMC4, NPEPPS, AP2M1, SMC4, BCLAF1, RBM22, SAMHD1, DNAJC3, PFDN2, LONP1, ATP6V1E1, WDR45, FGF2, RASA1, CRBN, UPF1, RAI14, LRPPRC, LUC7L, PDE6D, EIF4H, KPNA2, TXLNA, UFC1, GIPC1, HINT3, OSGEP, GPHN, PARN, PIP4K2B, DLAT, DFFA, CSTF2T, ARF6, RAPGEF1, DCTN2, TNPO1, NMRAL1, DCXR, PDE12, APLP2, DDA1, PFN1, PTER, ARL8A, GMPPB, DNAJC2, MAD1L1, PPIF, EEF1A2, NUDT4, MCM2, MECR, RBM25, EXOC4, CTPS1, CTNNBL1, EEF1G, CDR2L, NUDT15, NIT2, NADSYN1, P4HA1, CCT4, LANCL1, ADSS2, TIPRL, RAB23, ILK, FXR1, DNM1L, RRAGC, IRF3, RHOA, PRDX1, TFB2M, RNF20, AK2, EPB41L2, PRKAR2A, SEC31A, MTIF3, HNRNPF, HNRNPH1, OXR1, CIAO1, PAFAH1B2, CTTNBP2NL, TAGLN, RABEP2, AASDHPPT, ADK, NT5C, COMMD8, ACTR3, PPP2R2D, MMP3, MXRA7, EPN2, PATL1, EFHD2, SGTB, PUDP, SEC13, TNIK, SFPQ, DOCK1, DSTN, COPG1, PARK7, SNX4, PRP4K, AK4, PCYT1B, GNAQ, DBNL, RAB8A, COPS9, ECHS1, ETHE1, EPB41L3, BLVRB, AP1M1, FBLN1, PLAA, NDUFA2, STAM2, SNX18, RAB5C, HSPA8, SF3B3, EDC4, EMD, AAK1, FH, CCT3, TBL1XR1, CHAMP1, GOLGA4, DIDO1, RPA3, PPM1G, MRPL39, WBP11, DPYSL2, OSBPL1A, MRPL12, PYCR1, AIMP2, FCHO2, SPATS2L, GTF2F2, FARSA, NFS1, GABARAPL2, CRLF3, SRSF11, PSMC2, TSR1, TP53BP1, UBE2M, NDUFAB1, GMDS, EIF3I, LZTFL1, MYO1E, PCCA, TRMT6, TPRKB, HIP1, LMAN2, FBXO33, TCIRG1, HDGFL2, PSME2, RAB21, SEH1L, CTSL, SUPT4H1, ADISSP, CLINT1, SMC1A, RABEPK, SNRPA, ALDH18A1, CCDC43, PPID, MIPEP, PPP2CA, YWHAB, CDKN2AIP, GPS1, SLAIN2, PLBD2, TTC27, NONO, COASY, AP3D1, UPF2, C1orf50, SCO1, PMPCA, TTC38, PEA15, PRDX5, DLGAP4, CLTC, NUP54, PXN, NUCLEOLIN, PSMC3, RPL23, MRE11, UBE2A, MRPS31, PAF1, MSANTD2, C5orf22, MIF4GD, PRKAB1, ACO2, FABP5, DNAJC8, PUS1, XRCC5, CHERP, VPS11, TXNL4B, ACSS2, DIP2B, OGDH, PSMD5, CBX5, EIF4G3, PPIL1, ARPC2, PRPF40A, SHC1, NUDT3, CTSD, PUS7, ASS1, SEC23A, ELAVL1, UBA6, MAP4K5, OXSR1, PPP6R2, STK38, ANXA1, QNG1, PABPN1, RPP40, CAPNS1, PSAT1, NUP188, STAU1, STX12, PCM1, CUL3, HNMT, ARL2BP, DDX39A, PHF5A, TRIOBP, CBX3, RPS12, IGF2BP3, NUP214, UCHL1, STIP1, HEBP1, PSPC1, ZPR1, PPP4R1, ALDH16A1, KPNA6, CDC42EP4, SRP72, NEK9, TPT1, ACAT1, HNRNPU, CBFB, GSK3A, UNC45A, ZC2HC1A, KHDRBS1, UBE2Z, PYGB, TXNL1, PRKAG1, P4HB, SCFD1, MTR, NANS, SEC16A
Column: 41467_2021_26879_MOESM9_ESM.xlsx-Fig_S6a-Gene_names; 41467_2021_26879_MOESM6_ESM.xlsx-Table_3-3-Gene_names
Caption: in the transition analysis (Fig. 2e) and an outlier in the progression analysis (Fig. **3**)  Supplementary Dataset 3

Paper: PMC8590018 (part 1 of 4)
